Paper: PMC9839716 (part 1 of 2)
Gene lists read by software from the paper's tables and supplementary files (Rummagene). Names were converted to human gene symbols, whatever the organism studied; row order is not kept.

Column: 41419_2022_5534_MOESM5_ESM.xls-shDDX39_profile-gene_id
Caption: total RNA from tissues and cultured cells according to the manufacturer’s manual. The NanoDrop **2**  Supplementary table 2
Genes (1899): A2ML1 A3GALT2 A4GNT AARSD1 ABCA10 ABCB5 ABCC11 ABCC8 ABCD2 ABCG1 ABI3 ACADL ACE ACE2 ACKR3 ACOD1 ACOT4 ACOXL ACP4 ACP5 ACR ACRBP ACRV1 ACSBG2 ACSM1 ACSS1 ACSS3 ACTA1 ACTC1 ACVR1C ADAD2 ADAM23 ADAMDEC1 ADAMTS18 ADAMTS8 ADD2 ADGB ADGRB1 ADGRE2 ADGRF1 ADGRF5 ADGRG3 ADGRL4 ADH4 ADM ADRA1D ADRB1 AEBP1 AGAP5 AGMAT AGR3 AGT AICDA AIF1L AKR7L ALDH3A1 ALDOC ALG5 ALOX15 ALPI ALPL ALX4 AMT AMY2B ANGPT2 ANGPTL2 ANGPTL7 ANKK1 ANKRD2 ANKRD20A1 ANKRD22 ANKRD23 ANKRD31 ANKRD66 ANKS4B ANO3 ANO5 ANO9 ANOS1 ANXA13 AOC1 APLN APOA2 APOBEC2 APOBEC3D APOBEC4 APOC2 APOD APOF APOL3 APOL4 AQP7 ARC AREG ARG1 ARHGAP11B ARHGAP15 ARHGAP24 ARHGAP25 ARHGAP4 ARHGAP40 ARHGEF10 ARHGEF15 ARHGEF38 ARMC12 ARMCX1 ARMCX2 ARMH2 ARMS2 ARSI ART1 ASB11 ASB14 ASB18 ASB2 ASB5 ASIC4 ASIP ASPA ASPN ASTN1 ATAD3C ATG9B ATOH8 ATP13A4 ATP13A5 ATP1A4 ATP1B2 ATP4A ATP5MF-PTCD1 ATP5MGL AVPR1B AWAT1 AXDND1 B3GNT3 B3GNT6 BAAT BCHE BCL6B BCO2 BDKRB1 BDKRB2 BEAN1 BECN2 BEGAIN BEND5 BEST2 BEST3 BEX2 BGLAP BHLHA15 BIK BLNK BMP7 BMP8A BMPER BNC1 BOLA1 BOLA2 BOLA2B BRSK1 BTBD18 BTG4 CA2 CA4 CA7 CA8 CA9 CABCOCO1 CABP1 CABYR CACNA1B CACNA1G CADPS CAGE1 CALCRL CALHM1 CALHM5 CALHM6 CALN1 CALR3 CAMK2A CAMKV CAPN14 CAPN6 CAPN8 CAPSL CARD11 CARD14 CASKIN1 CASP1 CATSPERE CATSPERH CATSPERQ CAV3 CAVIN4 CC2D2B CCDC141 CCDC148 CCDC158 CCDC180 CCDC184 CCDC192 CCDC27 CCDC33 CCDC38 CCDC42 CCDC83 CCDC85A CCDC87 CCIN CCL11 CCL18 CCL2 CCL7 CCN3 CCN4 CCN5 CCNB3 CCNI2 CCNP CCR1 CCR5 CCR7 CD163 CD177 CD1D CD1E CD2 CD200 CD200R1 CD209 CD226 CD300C CD300H CD300LB CD3D CD5 CD52 CD53 CD5L CD6 CD68 CD7 CD74 CD86 CDC42EP2 CDH10 CDH11 CDH17 CDH18 CDH22 CDH23 CDH26 CDH7 CDKL2 CDKN2A CDKN2B CDO1 CDSN CDX2 CEACAM20 CEACAM21 CEBPA CELA2A CELF4 CELF5 CEP295NL CES4A CFAP144 CFAP206 CFAP299 CFAP300 CFAP44 CFAP57 CFAP65 CFAP73 CFAP77 CFAP97D1 CFAP99 CFH CFHR4 CFI CFTR CGB5 CHADL CHCHD10 CHDH CHFR CHGB CHRFAM7A CHRM5 CHRNA10 CHRNA3 CHRNA6 CHRNA7 CHRNB3 CHRNE CHST1 CHST4 CHST6 CHURC1-FNTB CIDEC CILP CILP2 CIMAP1A CIMAP1C CIMAP2 CIMAP3 CITED1 CKLF-CMTM1 CKM CKMT1B CLCA2 CLCNKA CLDN16 CLDN19 CLDN2 CLDN20 CLDN3 CLDN5 CLDN7 CLEC18C CLEC3B CLEC4F CLEC5A CLEC7A CLGN CLIC6 CLUL1 CLXN CMKLR1 CNBD1 CNBD2 CNGA4 CNGB1 CNGB3 CNTD1 CNTF COCH COL15A1 COL20A1 COL21A1 COL22A1 COL4A3 COL5A3 COL6A5 COL6A6 COL9A3 COLEC10 COLEC12 CORO2B CORO6 COX6B2 COX8C CPE CPLX1 CPN2 CPNE4 CPNE6 CPVL CPZ CR1 CR1L CRACDL CRB1 CRB2 CRHR2 CRISP1 CROCC2 CRTAC1 CRYBA4 CRYGD CSF2 CSGALNACT1 CSMD2 CST6 CSTA CTAGE15 CTF1 CTLA4 CTNNA2 CTNNA3 CTNND2 CTRB2 CTSE CUX2 CWH43 CX3CL1 CX3CR1 CXCL1 CXCL12 CXCL13 CXCL14 CXCL6 CXCL9 CXCR5 CXCR6 CXXC4 CYP26B1 CYP27A1 CYP27C1 CYP2D6 CYP2W1 CYP3A5 CYP4B1 CYP4F2 CYP4F8 CYP7B1 CYS1 CYSLTR2 CYYR1 DAB1 DBH DBNDD2 DCAF12L1 DCAF4L1 DCDC1 DCDC2B DCSTAMP DCT DCX DDC DDX4 DDX43 DDX47 DEF6 DEFB1 DEGS2 DENND2C DES DGKB DHDH DIPK1C DIRAS3 DISP2 DLEC1 DLL4 DLX6 DMKN DMRT2 DNAAF4 DNAI1 DNAJA4 DNAJB7 DNER DNLZ DNMT3L DOC2B DOK2 DOK5 DOK6 DOK7 DPEP2NB DPP6 DPPA2 DRAXIN DRD3 DSC3 DSCAM DSCAML1 DTHD1 DUSP19 DUSP6 DUXB DYNC1I1 DYNLRB2 EBF1 EBF2 EBLN1 ECHDC3 ECM2 ECSCR EDA EDNRB EFCAB12 EFCAB8 EFHB EFHC2 EFNA2 EGLN3 EHF ELANE ELAPOR2 ELMO1 ELOA2 ELSPBP1 EMILIN3 ENAM ENPP2 ENPP3 ENTPD3 ENTPD8 EPHA3 EPN3 EPO ERICH2 ERICH4 ERICH6 ERN2 ERVW-1 ESM1 ESPN ESPNL ESR2 ESRP1 ETV4 ETV5 EXD1 EYA1 EYA2 F13A1 F2RL2 F5 FA2H FAM110C FAM110D FAM124B FAM13A FAM151A FAM170A FAM184B FAM221A FAM25A FAM25C FAM43B FAM47E FAM9C FANCD2OS FAP FBLIM1 FBN2 FBN3 FBXO32 FCAMR FCER1A FCMR FCRLA FDCSP FDX2 FER1L5 FFAR2 FFAR3 FFAR4 FGD2 FGD3 FGD5 FGF11 FGF13 FGF16 FGF17 FGF21 FGF23 FGFBP1 FGFBP2 FGL2 FKBP6 FLACC1 FLG2 FLT3 FLVCR2 FMOD FNDC10 FOXF1 FOXI3 FOXJ1 FOXL2NB FOXN4 FRAS1 FREM3 FRG2 FRG2C FSCN2 FSD2 FSHR FSIP1 FUT1 FUT5 FUT9 FXYD2 FXYD6 FZD10 GABRA4 GABRB2 GABRG3 GABRP GADD45G GADL1 GAGE12J GAL GALNT15 GALNT17 GALNT2 GALNT5 GALR2 GALR3 GAP43 GAPT GARIN4 GARIN6 GAS1 GBP2 GBP4 GBP5 GBP6 GBX1 GCK GCM1 GCNT7 GCOM1 GDA GDAP1L1 GDF15 GDF3 GDF5 GDF6 GDF7 GDNF GFI1 GFI1B GGT6 GGTLC1 GGTLC2 GHR GIMAP1 GIMAP5 GIMAP7 GIMAP8 GIP GJA1 GJB3 GJB7 GJC3 GJD3 GLB1L2 GLIPR1L1 GLIPR1L2 GLMP GLOD5 GLRA1 GLS2 GLT8D2 GLUL GMNC GNAO1 GNG13 GNG14 GNG2 GNG5B GNGT1 GNGT2 GNRH1 GNRH2 GOLGA6A GOLGA7B GOLGA8F GOLGA8G GOLGA8O GOLGA8Q GOLGA8S GOLGA8T GP6 GPAT2 GPBAR1 GPC5 GPD1L GPR143 GPR150 GPR17 GPR22 GPR4 GPR45 GPR83 GPR84 GPR85 GPRASP1 GPRC5D GPX5 GPX7 GREB1 GRHL2 GRHL3 GRID1 GRIK2 GRIK3 GRIK4 GRIN1 GRIP1 GRIP2 GRM7 GSDMA GSG1 GSPT2 GSTA1 GSTT2 GTF2H4 GUCY2C GZMH GZMM H1-1 H2AC13 H2AC17 H2BC12L H2BC26 H2BC3 H3-4 H3C1 H3C11 H3C13 H3C6 H4C1 H4C11 H4C12 H4C14 HAPLN1 HBA1 HBA2 HBG2 HCAR1 HCAR2 HCK HCLS1 HCRTR1 HEPACAM2 HES7 HHEX HHIP HIGD2B HLA-DOA HMCN1 HMGA1 HMGCS2 HMSD HNF1A HOPX HORMAD1 HOXC13 HOXD12 HOXD13 HOXD3 HP HPCAL4 HPX HR HRC HRH4 HS3ST1 HS3ST2 HS3ST4 HSD17B14 HSD17B6 HSPB9 HTR2B HTR3C HTRA3 HUS1B HVCN1 HYDIN ICA1 IDI2 IFNA1 IFNG IGDCC3 IGFBP2 IGFL1 IGFL3 IGSF1 IGSF21 IGSF9 IGSF9B IKZF1 IL12RB1 IL16 IL17B IL17RE IL18RAP IL1RAP IL20 IL20RA IL22RA2 IL27 IL36R IL4I1 IMPG1 INA INHBC INPP5D INSRR INSYN2A IQGAP2 IRAG1 IRAK2 IRF8 IRX4 IRX6 ISM1 ITGA8 ITGAM ITGB1BP2 ITGB4 ITIH2 ITIH3 ITK ITLN1 ITLN2 ITPRID1 IVL JAKMIP3 JAML JPH2 KANK1 KANK3 KCNB1 KCNC1 KCNC2 KCNE1 KCNE3 KCNE4 KCNG2 KCNG4 KCNH4 KCNH6 KCNJ10 KCNJ11 KCNJ12 KCNJ13 KCNJ15 KCNJ2 KCNJ3 KCNJ6 KCNK10 KCNK12 KCNK15 KCNK2 KCNK5 KCNMB1 KCNMB2 KCNN1 KCNN3 KCNQ2 KCNQ4 KCNRG KCNS2 KCNT2 KCTD16 KCTD19 KIAA0825 KIAA1210 KIAA1549L KIAA2012 KIF1A KIF26A KIF6 KIT KL KLF16 KLHL3 KLHL31 KLHL33 KLHL41 KLK10 KLK14 KLK6 KLKB1 KLRB1 KLRC3 KLRD1 KPNA7 KRT16 KRT31 KRT32 KRT36 KRT5 KRT6A KRT7 KRT75 KRT78 KRT83 KRT86 KRTAP16-1 KRTAP17-1 KRTAP5-1 KRTAP5-6 KRTAP5-9 L1CAM LAIR1 LAMB4 LAPTM5 LARGE2 LAT LAX1 LBP LCN12 LCN15 LCN2 LCN6 LCTL LDHAL6A LDLRAD4 LEMD1 LENEP LGALS4 LGALS9B LGI2 LGI4 LGSN LHFPL1 LHX3 LHX6 LIFR LILRA1 LILRA5 LILRB1 LIM2 LIMS2 LIMS3 LIMS4 LIN28A LIN7A LINGO4 LMO2 LMOD3 LONRF2 LOXHD1 LOXL4 LPAR3 LPAR4 LPAR6 LRFN5 LRIT3 LRP2BP LRRC14B LRRC15 LRRC18 LRRC3 LRRC32 LRRC36 LRRC39 LRRC4 LRRC4B LRRC56 LRRC73 LRRN1 LRRN3 LRRN4CL LRRTM3 LSMEM1 LST1 LTB LTBP1 LURAP1 LUZP2 LXN LY6G5B LY6G6C LYPD3 LYPD5 LYPD8 LYZL1 MAEL MAGEB1 MAGEB10 MAGEB17 MAGEB2 MAGEC1 MAGED4 MAGED4B MAL MAL2 MALRD1 MAP3K7CL MAP7D2 MARCO MARVELD3 MASP1 MAT1A MATN1 MBL2 MBNL3 MBOAT4 MDFI MDGA2 MED12L MEFV MEI4 MEIOB MEIOSIN MEOX1 MEOX2 MEP1B MESP2 MFSD2B MGAM2 MGAT3 MGAT4A MGP MILR1 MINAR1 MINDY4 MITF MKX MLANA MLC1 MMP1 MMP12 MMP21 MMP28 MMP3 MMP8 MNDA MNMIP1 MOB3B MOBP MOGAT3 MORN3 MOS MPL MPO MPP2 MPP7 MPPED2 MPZL3 MRGPRF MRGPRX2 MS4A14 MS4A2 MS4A4A MS4A6A MSLN MSX2 MT1M MTCL3 MTMR7 MTNR1B MTUS2 MUC1 MUC19 MUC4 MUC6 MUCL3 MUSK MUSTN1 MYBPC2 MYBPH MYCBPAP MYCT1 MYH14 MYH2 MYH4 MYL11 MYL7 MYLK2 MYO15B MYO18B MYO1G MYO7A MYOM1 MYRFL MZB1 N4BP3 NAALAD2 NAALADL1 NAALADL2 NAIP NALCN NANOS3 NAP1L3 NAPSA NAT8 NCAM1 NCF4 NCKAP1L NCMAP NCR1 NECTIN4 NEK10 NEK5 NES NEURL1 NEURL3 NEUROD2 NFAM1 NFASC NFATC1 NFATC4 NFE2 NHLRC4 NHSL2 NIBAN3 NIPAL2 NKAIN1 NKD1 NKPD1 NKX2-1 NKX6-3 NLRP11 NLRP2 NLRP5 NME8 NME9 NOBOX NOD2 NODAL NOS3 NPAS3 NPIPA2 NPIPA3 NPIPA7 NPIPA8 NPIPB8 NPIPB9 NPM2 NPPA NPY1R NR1I3 NR2E3 NR5A1 NR5A2 NRAP NRG2 NRG4 NRN1 NRN1L NRSN1 NRTN NRXN2 NSG1 NTF4 NTN3 NTRK1 NUAK2 NUDT12 NUTM1 NUTM2B NUTM2E NXPE2 NYAP1 NYNRIN OBP2B OCSTAMP ODAD1 ODAD2 OLFML3 OLR1 OMP OOSP3 OPN4 OR10A2 OR10Q1 OR2A12 OR2A42 OR2A5 OR2AE1 OR2AG1 OR2AT4 OR2B8 OR2D2 OR2H2 OR2L2 OR2T33 OR2T6 OR2T8 OR4B1 OR51B4 OR51B5 OR5B2 OR6A2 OR6C4 OR9A4 OSBP2 OSM OTOF P2RX7 P2RY10 P2RY8 PABPC4L PAH PAK5 PALD1 PALMD PAMR1 PAQR9 PARP15 PARVG PAX3 PAX5 PCDH12 PCDH9 PCDHA1 PCDHA10 PCDHA7 PCDHB10 PCDHB12 PCDHB13 PCDHB16 PCDHB4 PCDHB5 PCDHB7 PCDHB9 PCDHGA1 PCDHGA10 PCDHGA6 PCDHGA7 PCDHGA8 PCDHGA9 PCDHGB3 PCDHGB6 PCDHGB7 PCDHGC4 PCK1 PCP4L1 PCSK2 PCSK6 PCYT1B PDCL2 PDE3A PDE4B PDE6A PDE7B PDE9A PDGFD PDLIM4 PDZD4 PEAK3 PELI2 PF4 PFN3 PGAP4 PHACTR3 PHF24 PHGR1 PI3 PIANP PIGR PIK3CG PIK3R2 PIK3R5 PIWIL2 PKD2L1 PKDREJ PKLR PLA2G10 PLA2G4E PLAC8L1 PLAT PLCB2 PLCL2 PLEKHG7 PLEKHH2 PLEKHS1 PLGLB1 PLIN5 PLK5 PLN PLP1 PLPPR3 PLPPR5 PLSCR3 PLSCR4 PLTP PLVAP PLXDC1 PMCH PNLDC1 PNLIPRP2 PNMA8A PNMA8B POC1B-GALNT4 PODNL1 POSTN POTEE POU3F2 POU4F3 POU5F1B PP2D1 PPARGC1A PPDPFL PPEF1 PPP1R14A PPP1R14D PRDM6 PRELP PREX1 PRG4 PRIMA1 PRKCB PRKN PRL PRM2 PRMT8 PROC PRODH2 PROM1 PROX1 PROX2 PROZ PRR15 PRR16 PRR18 PRR20G PRR22 PRR29 PRR33 PRR35 PRRT1 PRRT1B PRRX1 PRSS22 PRSS35 PRSS51 PRSS54 PRSS8 PRTN3 PRUNE2 PSD2 PSG8 PSMB11 PSORS1C2 PSTPIP1 PTCH2 PTGDR PTGDR2 PTGER1 PTGES3L-AARSD1 PTGIS PTGS2 PTH2R PTPRN PTPRO PTX3 PVALB PVRIG PXT1 PYCARD QPCT QRFPR RAB11FIP4 RAB37 RAB39B RAB40A RAB44 RAET1E RAET1G RAET1L RAMP2 RAPSN RASGRP1 RASGRP2 RASIP1 RASL10B RASL11B RASSF10 RASSF6 RASSF9 RBFOX1 RBM34 RBPMS2 RCVRN REELD1 REG1B RENBP REP15 RET RETREG1 RFESD RFPL4A RFX6 RGPD1 RGPD2 RGPD3 RGS22 RGS7BP RHBG RHOJ RHOU RHOV RHOXF1 RIMKLA RIMS2 RIPOR2 RIPPLY1 RIT2 RNASE10 RNASE4 RNASE6 RNASE7 RND2 RNF112 RNF148 RNF151 RNF175 RNF180 RNF212 RNF222 RNF225 RNF43 ROBO4 RORA ROS1 RPEL1 RPGRIP1 RPL17-C18orf32 RPL39L RPRM RPS10-NUDT3 RPS6KL1 RSAD2 RSPH1 RSPH10B RSPH4A RSPO3 RTN1 RTP3 RUBCNL RUFY4 RUNDC3B RUNX1T1 RYR2 S100A14 S100A4 S100A5 S100A8 S100A9 SACK1E SACK1F SACK1G SAMD13 SAMD15 SAMD3 SARNP SASH3 SAXO1 SCARF1 SCG2 SCGB1A1 SCGB2B2 SCML4 SCN2A SCN2B SCN3B SCN5A SCN7A SCO2 SCRG1 SCT SDR42E2 SDR9C7 SEC14L4 SEC16B SECTM1 SELENOP SELPLG SEMA3E SEMA6B SERF1A SERPINA10 SERPINA2 SERPINB2 SERPING1 SERTM1 SERTM2 SFRP2 SFRP5 SFTPC SGCG SGSM1 SH3BGR SH3TC2 SHCBP1L SHD SHE SHISA6 SHISA7 SHROOM2 SIAH3 SIDT1 SIGLEC10 SIGLEC16 SIRPB2 SIRPG SIT1 SLA SLA2 SLAIN1 SLAMF1 SLAMF7 SLC10A6 SLC12A3 SLC12A5 SLC13A4 SLC14A1 SLC14A2 SLC15A2 SLC15A3 SLC17A1 SLC17A3 SLC18A1 SLC19A3 SLC1A6 SLC22A2 SLC23A1 SLC24A3 SLC25A52 SLC26A4 SLC26A7 SLC28A1 SLC28A3 SLC2A2 SLC30A8 SLC35G6 SLC36A2 SLC37A2 SLC38A4 SLC38A8 SLC39A2 SLC39A5 SLC44A5 SLC45A2 SLC47A1 SLC47A2 SLC4A5 SLC52A1 SLC52A3 SLC5A10 SLC5A11 SLC5A9 SLC60A1 SLC6A16 SLC6A17 SLC6A19 SLC6A2 SLC6A7 SLC7A2 SLC7A3 SLC7A4 SLC9A2 SLC9A4 SLC9B1 SLC9C1 SLCO2B1 SLFN12L SLIT1 SLIT3 SLN SLX1A SMC1B SMIM10L2A SMIM2 SMIM22 SMIM24 SMIM32 SMIM41 SMLR1 SMN1 SMOC1 SNAI1 SNAI2 SNCAIP SNURF SNX15 SNX31 SOBP SORCS3 SOSTDC1 SOWAHB SOX7 SPACA1 SPACA3 SPACA4 SPAG8 SPANXC SPATA12 SPATA18 SPATA21 SPATA31C2 SPATA31F3 SPATA45 SPDYA SPDYE2B SPESP1 SPI1 SPIB SPINK1 SPINK4 SPMAP2 SPRY4 SPSB3 SPX SRL SRRM3 SRRM5 SSC5D SSTR1 SSUH2 SSX2 ST14 ST6GALNAC3 ST6GALNAC5 ST8SIA2 STAC2 STAR STAT5A STEAP4 STK31 STK32A STK32B STOM STON1 STOX1 STPG4 STRA6 SUCNR1 SULF1 SULT1A2 SULT1C4 SUMO4 SUSD2 SV2B SV2C SVEP1 SYBU SYCP2L SYN1 SYN2 SYN3 SYNDIG1 SYNE3 SYT10 SYT14 SYT16 SYT5 TAC4 TACR2 TAF1L TAFA2 TAFA3 TAFA4 TAGAP TAL1 TARM1 TAS2R1 TAS2R19 TAS2R31 TAS2R46 TASL TBC1D26 TBC1D3K TBXA2R TCAF2 TCEAL7 TCHH TCIM TCP10L TDO2 TDRD12 TDRD15 TDRD9 TEKT1 TEKT2 TENM2 TENT5B TENT5C TESC TESPA1 TEX11 TEX14 TEX46 TFAP2E TFCP2 TFCP2L1 TFEC TG TGFBR1 TGFBR3 TGFBR3L THEMIS THNSL2 THRSP THSD7B THSD8 TIFAB TIGD4 TINAG TIPE2 TKTL1 TLCD3B TLR1 TLR7 TM6SF1 TMC1 TMC2 TMC5 TMC6 TMC8 TMEM100 TMEM119 TMEM121B TMEM125 TMEM132B TMEM132C TMEM139 TMEM151A TMEM163 TMEM176A TMEM179 TMEM190 TMEM200C TMEM212 TMEM216 TMEM221 TMEM232 TMEM236 TMEM25 TMEM253 TMEM31 TMEM35A TMEM35B TMEM40 TMEM45A TMEM52B TMEM82 TMIE TMIGD3 TMOD1 TMPRSS3 TMPRSS5 TMSB15A TMSB15B TNC TNF TNFAIP2 TNFAIP6 TNFRSF10C TNFRSF14 TNFRSF18 TNFRSF1B TNFSF12-TNFSF13 TNIP3 TNNT3 TNR TNXB TOGARAM2 TOMM20L TOX3 TPRG1 TPSAB1 TPTEP2-CSNK1E TRAF3IP3 TRAF5 TRDN TREH TREM1 TREM2 TRH TRIB2 TRIM34 TRIM39-RPP21 TRIM50 TRIM54 TRIM58 TRIM67 TRIM71 TRIM74 TRMT9B TRPC7 TRPM1 TRPM2 TRPV3 TSACC TSHR TSHZ2 TSPAN11 TSPOAP1 TSSK3 TTC16 TTC23L TTC24 TTC6 TTC9B TTLL10 TTLL13 TTPA TTYH1 TUB TUBA8 TUBB1 TUBB4A TUBB8B TULP1 TULP2 TVP23C-CDRT4 TWIST1 TXK TYROBP UBASH3A UBE2L5 UBE2NL UGT2A3 UGT2B4 UNC13A UNC13C UNC5C UNC5CL UNC5D UNC80 UNC93A UPK2 UPK3BL1 USHBP1 USP17L1 USP44 USP50 USP6 UTS2B VANGL2 VASH2 VAT1L VAV1 VHLL VIL1 VIPR2 VN1R1 VNN1 VSIG4 VSTM1 VSX1 VTN VWDE WBP2NL WDFY4 WDR49 WDR64 WDR83OS WDR86 WDR93 WEE2 WFDC13 WFDC2 WNK2 WNT16 WNT4 WNT6 WNT7A WNT9A WSCD2 XCL1 XDH XKR5 XPNPEP2 YPEL4 ZACN ZAN ZAR1L ZBED2 ZBTB8B ZC3H11B ZC3H12D ZCCHC12 ZCWPW2 ZDHHC11B ZEB1 ZFHX2 ZFP3 ZFP57 ZFP69 ZFP82 ZG16B ZGLP1 ZHX1-C8orf76 ZMAT1 ZMAT4 ZMYND12 ZNF114 ZNF135 ZNF221 ZNF229 ZNF385B ZNF404 ZNF454 ZNF491 ZNF521 ZNF556 ZNF559-ZNF177 ZNF564 ZNF582 ZNF660 ZNF662 ZNF671 ZNF676 ZNF711 ZNF717 ZNF732 ZNF750 ZNF785 ZNF804A ZNF843 ZNF853 ZNF880 ZYG11A

Column: 41419_2022_5534_MOESM5_ESM.xls-shDDX39_profile-symbol
Caption: total RNA from tissues and cultured cells according to the manufacturer’s manual. The NanoDrop **2**  Supplementary table 2
Genes (1918): A2ML1 A3GALT2 A4GNT AARSD1 ABCA10 ABCB5 ABCC11 ABCC8 ABCD2 ABCG1 ABI3 ACADL ACE ACE2 ACKR3 ACOD1 ACOT4 ACOXL ACP4 ACP5 ACR ACRBP ACRV1 ACSBG2 ACSM1 ACSS1 ACSS3 ACTA1 ACTC1 ACTL10 ACVR1C ADAD2 ADAM23 ADAMDEC1 ADAMTS18 ADAMTS8 ADD2 ADGB ADGRB1 ADGRE2 ADGRF1 ADGRF5 ADGRG3 ADGRL4 ADH4 ADM ADRA1D ADRB1 AEBP1 AGAP5 AGMAT AGR3 AGT AICDA AIF1L AKR7L ALDH3A1 ALDOC ALG5 ALOX15 ALPI ALPL ALX4 AMT AMY2B ANGPT2 ANGPTL2 ANGPTL7 ANKK1 ANKRD2 ANKRD20A1 ANKRD22 ANKRD23 ANKRD31 ANKRD66 ANKS4B ANO3 ANO5 ANO9 ANOS1 ANXA13 AOC1 APLN APOA2 APOBEC2 APOBEC3D APOBEC4 APOC2 APOD APOF APOL3 APOL4 AQP7 ARC AREG ARG1 ARHGAP11B ARHGAP15 ARHGAP24 ARHGAP25 ARHGAP4 ARHGAP40 ARHGEF10 ARHGEF15 ARHGEF38 ARMC12 ARMCX1 ARMCX2 ARMH2 ARMS2 ARSI ART1 ASB11 ASB14 ASB18 ASB2 ASB5 ASIC4 ASIP ASPA ASPN ASTN1 ATAD3C ATG9B ATOH8 ATP13A4 ATP13A5 ATP1A4 ATP1B2 ATP4A ATP5MF-PTCD1 ATP5MGL ATXN7 AVPR1B AWAT1 AXDND1 B3GNT3 B3GNT6 BAAT BCHE BCL6B BCO2 BDKRB1 BDKRB2 BEAN1 BECN2 BEGAIN BEND5 BEST2 BEST3 BEX2 BGLAP BHLHA15 BIK BLNK BMP7 BMP8A BMPER BNC1 BOLA1 BOLA2 BOLA2-SMG1P6 BOLA2B BRSK1 BTBD18 BTG4 CA2 CA4 CA7 CA8 CA9 CABCOCO1 CABP1 CABYR CACNA1B CACNA1G CADPS CAGE1 CALCRL CALHM1 CALHM5 CALHM6 CALN1 CALR3 CAMK2A CAMKV CAPN14 CAPN6 CAPN8 CAPSL CARD11 CARD14 CASKIN1 CASP1 CATSPERE CATSPERH CATSPERQ CAV3 CAVIN4 CC2D2B CCDC141 CCDC148 CCDC158 CCDC180 CCDC184 CCDC192 CCDC27 CCDC33 CCDC38 CCDC42 CCDC83 CCDC85A CCDC87 CCIN CCL11 CCL18 CCL2 CCL7 CCN4 CCN5 CCNB3 CCNI2 CCNP CCR1 CCR5 CCR7 CD163 CD177 CD1D CD1E CD2 CD200 CD200R1 CD209 CD226 CD300C CD300H CD300LB CD3D CD5 CD52 CD53 CD5L CD6 CD68 CD7 CD74 CD86 CDC42EP2 CDH10 CDH11 CDH17 CDH18 CDH22 CDH23 CDH26 CDH7 CDKL2 CDKN2A CDKN2B CDO1 CDSN CDX2 CEACAM20 CEACAM21 CEBPA CELA2A CELF4 CELF5 CEP295NL CES4A CFAP144 CFAP206 CFAP299 CFAP300 CFAP44 CFAP57 CFAP65 CFAP73 CFAP77 CFAP97D1 CFAP99 CFH CFHR4 CFI CFTR CGB5 CHADL CHCHD10 CHDH CHFR CHGB CHRFAM7A CHRM5 CHRNA10 CHRNA3 CHRNA6 CHRNA7 CHRNB3 CHRNE CHST1 CHST4 CHST6 CHURC1-FNTB CIDEC CILP CILP2 CIMAP1A CIMAP1C CIMAP2 CIMAP3 CITED1 CKLF-CMTM1 CKM CKMT1B CLCA2 CLCNKA CLDN16 CLDN19 CLDN2 CLDN20 CLDN3 CLDN5 CLDN7 CLEC18C CLEC3B CLEC4F CLEC5A CLEC7A CLGN CLIC6 CLUL1 CLXN CMKLR1 CNBD1 CNBD2 CNGA4 CNGB1 CNGB3 CNTD1 CNTF COCH COL15A1 COL20A1 COL21A1 COL22A1 COL4A3 COL5A3 COL6A5 COL6A6 COL9A3 COLEC10 COLEC12 CORO2B CORO6 COX6B2 COX8C CPE CPLX1 CPN2 CPNE4 CPNE6 CPVL CPZ CR1 CR1L CRACDL CRB1 CRB2 CRHR2 CRISP1 CROCC2 CRTAC1 CRYBA4 CRYGD CRYZL2P-SEC16B CSF2 CSGALNACT1 CSMD2 CST6 CSTA CTAGE15 CTF1 CTLA4 CTNNA2 CTNNA3 CTNND2 CTRB2 CTSE CUX2 CWH43 CX3CL1 CX3CR1 CXCL1 CXCL12 CXCL13 CXCL14 CXCL6 CXCL9 CXCR5 CXCR6 CXXC4 CYB561D2 CYP26B1 CYP27A1 CYP27C1 CYP2B6 CYP2D6 CYP2W1 CYP3A5 CYP4B1 CYP4F2 CYP4F8 CYP7B1 CYS1 CYSLTR2 CYYR1 DAB1 DBH DBNDD2 DCAF12L1 DCAF4L1 DCDC1 DCDC2B DCSTAMP DCT DCX DDC DDX4 DDX43 DDX47 DEF6 DEFB1 DEGS2 DENND2C DES DGKB DHDH DIPK1C DIRAS3 DISP2 DLEC1 DLL4 DLX6 DMKN DMRT2 DNAAF4 DNAI1 DNAJA4 DNAJB7 DNER DNLZ DNMT3L DOC2B DOK2 DOK5 DOK6 DOK7 DPEP2NB DPP6 DPPA2 DRAXIN DRD3 DSC3 DSCAM DSCAML1 DTHD1 DUSP19 DUSP6 DUXB DYNC1I1 DYNLRB2 EBF1 EBF2 EBLN1 ECHDC3 ECM2 ECSCR EDA EDNRB EFCAB12 EFCAB8 EFHB EFHC2 EFNA2 EGLN3 EHF ELANE ELAPOR2 ELMO1 ELOA2 ELSPBP1 EMILIN3 ENAM ENPP2 ENPP3 ENTPD3 ENTPD8 EPHA3 EPN3 EPO ERICH2 ERICH4 ERICH6 ERN2 ERVW-1 ESM1 ESPN ESPNL ESR2 ESRP1 ETV4 ETV5 EXD1 EYA1 EYA2 F13A1 F2RL2 F5 FA2H FAM110C FAM110D FAM124B FAM13A FAM151A FAM170A FAM184B FAM221A FAM25A FAM25C FAM43B FAM47E FAM9C FANCD2OS FAP FBLIM1 FBN2 FBN3 FBXO32 FCAMR FCER1A FCMR FCRLA FDCSP FDX2 FER1L5 FFAR2 FFAR3 FFAR4 FGD2 FGD3 FGD5 FGF11 FGF13 FGF16 FGF17 FGF21 FGF23 FGFBP1 FGFBP2 FGL2 FKBP6 FLACC1 FLG2 FLT3 FLVCR2 FMOD FNDC10 FOXF1 FOXI3 FOXJ1 FOXL2NB FOXN4 FRAS1 FREM3 FRG2 FRG2C FSCN2 FSD2 FSHR FSIP1 FUT1 FUT5 FUT9 FXYD2 FXYD6 FZD10 GABRA4 GABRB2 GABRG3 GABRP GADD45G GADL1 GAGE12J GAL GALNT15 GALNT17 GALNT2 GALNT5 GALR2 GALR3 GAP43 GAPT GARIN4 GARIN6 GAS1 GBP2 GBP4 GBP5 GBP6 GBX1 GCK GCM1 GCNT7 GCOM1 GDA GDAP1L1 GDF15 GDF3 GDF5 GDF6 GDF7 GDNF GFI1 GFI1B GGT6 GGTLC1 GGTLC2 GHR GIMAP1 GIMAP5 GIMAP7 GIMAP8 GIP GJA1 GJB3 GJB7 GJC3 GJD3 GLB1L2 GLIPR1L1 GLIPR1L2 GLMP GLOD5 GLRA1 GLS2 GLT8D2 GLUL GMNC GNAO1 GNG13 GNG14 GNG2 GNG5B GNGT1 GNGT2 GNRH1 GNRH2 GOLGA6A GOLGA7B GOLGA8F GOLGA8G GOLGA8O GOLGA8Q GOLGA8S GOLGA8T GP6 GPAT2 GPBAR1 GPC5 GPD1L GPR143 GPR150 GPR17 GPR22 GPR4 GPR45 GPR83 GPR84 GPR85 GPRASP1 GPRC5D GPX5 GPX7 GREB1 GRHL2 GRHL3 GRID1 GRIK2 GRIK3 GRIK4 GRIN1 GRIP1 GRIP2 GRM7 GSDMA GSG1 GSPT2 GSTA1 GSTT2 GTF2H4 GUCY2C GZMH GZMM H1-1 H2AC13 H2AC17 H2AC19 H2BC12L H2BC26 H2BC3 H3-4 H3C1 H3C11 H3C13 H3C6 H4C1 H4C11 H4C12 H4C14 HAPLN1 HBA1 HBA2 HBG2 HCAR1 HCAR2 HCK HCLS1 HCRTR1 HEPACAM2 HES7 HFE HHEX HHIP HIGD2B HLA-DOA HMCN1 HMGA1 HMGCS2 HMSD HNF1A HOPX HORMAD1 HOXC13 HOXC5 HOXD12 HOXD13 HOXD3 HP HPCAL4 HPX HR HRC HRH4 HS3ST1 HS3ST2 HS3ST4 HSD17B14 HSD17B6 HSPB9 HTR2B HTR3C HTRA3 HUS1B HVCN1 HYDIN ICA1 IDI2 IFNA1 IFNG IGDCC3 IGFBP2 IGFL1 IGFL3 IGSF1 IGSF21 IGSF9 IGSF9B IKZF1 IL12RB1 IL16 IL17B IL17RE IL18RAP IL1RAP IL20 IL20RA IL22RA2 IL27 IL36R IL4I1 IMPG1 INA INHBC INPP5D INSRR INSYN2A IQGAP2 IRAG1 IRAK2 IRF8 IRX4 IRX6 ISM1 ITGA8 ITGAM ITGB1BP2 ITGB4 ITIH2 ITIH3 ITK ITLN1 ITLN2 ITPRID1 IVL JAKMIP3 JAML JPH2 KANK1 KANK3 KCNB1 KCNC1 KCNC2 KCNE1 KCNE3 KCNE4 KCNG2 KCNG4 KCNH4 KCNH6 KCNJ10 KCNJ11 KCNJ12 KCNJ13 KCNJ15 KCNJ2 KCNJ3 KCNJ6 KCNK10 KCNK12 KCNK15 KCNK2 KCNK5 KCNMB1 KCNMB2 KCNN1 KCNN3 KCNQ2 KCNQ4 KCNRG KCNS2 KCNT2 KCTD16 KCTD19 KIAA0825 KIAA1210 KIAA1549L KIAA2012 KIF1A KIF26A KIF6 KIT KL KLF16 KLHL3 KLHL31 KLHL33 KLHL41 KLK10 KLK14 KLK6 KLKB1 KLRB1 KLRC3 KLRD1 KPNA7 KRT16 KRT31 KRT32 KRT36 KRT5 KRT6A KRT7 KRT75 KRT78 KRT83 KRT86 KRTAP16-1 KRTAP17-1 KRTAP5-1 KRTAP5-6 KRTAP5-9 L1CAM LAIR1 LAMB4 LAPTM5 LARGE2 LAT LAX1 LBP LCN12 LCN15 LCN2 LCN6 LCTL LDHAL6A LDLRAD4 LEMD1 LENEP LGALS4 LGALS9B LGI2 LGI4 LGSN LHFPL1 LHX3 LHX6 LIFR LILRA1 LILRA5 LILRB1 LIM2 LIMS2 LIMS3 LIMS4 LIN28A LIN7A LINGO4 LMO2 LMOD3 LOC102724971 LONRF2 LOXHD1 LOXL4 LPAR3 LPAR4 LPAR6 LRFN5 LRIT3 LRP2BP LRRC14B LRRC15 LRRC18 LRRC3 LRRC32 LRRC36 LRRC39 LRRC4 LRRC4B LRRC56 LRRC73 LRRN1 LRRN3 LRRN4CL LRRTM3 LSMEM1 LST1 LTB LTBP1 LURAP1 LUZP2 LXN LY6G5B LY6G6C LYPD3 LYPD5 LYPD8 LYZL1 MAEL MAGEB1 MAGEB10 MAGEB17 MAGEB2 MAGEC1 MAGED4 MAGED4B MAL MAL2 MALRD1 MAP3K7CL MAP7D2 MARCO MARVELD3 MASP1 MAT1A MATN1 MBL2 MBNL3 MBOAT4 MDFI MDGA2 MED12L MEFV MEI4 MEIOB MEIOSIN MEOX1 MEOX2 MEP1B MESP2 MFSD2B MGAM2 MGAT3 MGAT4A MGP MILR1 MINAR1 MINDY4 MITF MKX MLANA MLC1 MMP1 MMP12 MMP21 MMP23B MMP28 MMP3 MMP8 MNDA MNMIP1 MOB3B MOBP MOGAT3 MORN3 MOS MPL MPO MPP2 MPP7 MPPED2 MPZL3 MRGPRF MRGPRX2 MS4A14 MS4A2 MS4A4A MS4A6A MSLN MSX2 MT1M MTCL3 MTMR7 MTNR1B MTUS2 MUC1 MUC19 MUC4 MUC6 MUCL3 MUSK MUSTN1 MYBPC2 MYBPH MYCBPAP MYCT1 MYH14 MYH2 MYH4 MYL11 MYL7 MYLK2 MYO15B MYO18B MYO1G MYO7A MYOM1 MYRFL MZB1 N4BP3 NAALAD2 NAALADL1 NAALADL2 NAIP NALCN NANOGP8 NANOS3 NAP1L3 NAPSA NAT8 NCAM1 NCF4 NCKAP1L NCMAP NCOR2 NCR1 NECTIN4 NEK10 NEK5 NES NEURL1 NEURL3 NEUROD2 NFAM1 NFASC NFATC1 NFATC4 NFE2 NHLRC4 NHSL2 NIBAN3 NIPAL2 NKAIN1 NKD1 NKPD1 NKX2-1 NKX6-3 NLRP11 NLRP2 NLRP5 NME8 NME9 NOBOX NOD2 NODAL NOS3 NPAS3 NPIPA2 NPIPA3 NPIPA7 NPIPA8 NPIPB8 NPIPB9 NPM2 NPPA NPY1R NR1I3 NR2E3 NR5A1 NR5A2 NRAP NRG2 NRG4 NRN1 NRN1L NRSN1 NRTN NRXN2 NSG1 NTF4 NTN3 NTRK1 NUAK2 NUDT12 NUTM1 NUTM2B NUTM2E NXPE2 NYAP1 NYNRIN OBP2B OCSTAMP ODAD1 ODAD2 OLFML3 OLR1 OMP OOSP3 OPN4 OR10A2 OR10Q1 OR2A12 OR2A42 OR2A5 OR2AE1 OR2AG1 OR2AT4 OR2B8 OR2D2 OR2H2 OR2L2 OR2T33 OR2T6 OR2T8 OR4B1 OR51B4 OR51B5 OR5B2 OR6A2 OR6C4 OR9A4 OSBP2 OSM OTOF P2RX7 P2RY10 P2RY8 PABPC4L PAH PAK5 PAK6 PALD1 PALMD PAMR1 PANO1 PAQR9 PARP15 PARVG PAX3 PAX5 PCDH12 PCDH9 PCDHA1 PCDHA10 PCDHA7 PCDHB10 PCDHB12 PCDHB13 PCDHB16 PCDHB4 PCDHB5 PCDHB7 PCDHB9 PCDHGA1 PCDHGA10 PCDHGA6 PCDHGA7 PCDHGA8 PCDHGA9 PCDHGB3 PCDHGB6 PCDHGB7 PCDHGC4 PCK1 PCP4L1 PCSK2 PCSK6 PCYT1B PDCL2 PDE3A PDE4B PDE6A PDE7B PDE9A PDGFD PDLIM4 PDZD4 PEAK3 PELI2 PF4 PFN3 PGAP4 PHACTR3 PHF24 PHGR1 PI3 PIANP PIGR PIK3CG PIK3R2 PIK3R5 PIWIL2 PKD2L1 PKDREJ PKLR PLA2G10 PLA2G4E PLAC8L1 PLAT PLCB2 PLCL2 PLEKHG7 PLEKHH2 PLEKHS1 PLGLB1 PLIN5 PLK5 PLN PLP1 PLPPR3 PLPPR5 PLSCR3 PLSCR4 PLTP PLVAP PLXDC1 PMCH PNLDC1 PNLIPRP2 PNMA8A PNMA8B POC1B-GALNT4 PODNL1 POSTN POTEE POU3F2 POU4F3 POU5F1B PP2D1 PPARGC1A PPDPFL PPEF1 PPP1R14A PPP1R14D PRDM6 PRELP PREX1 PRG4 PRIMA1 PRKCB PRKN PRL PRM2 PRMT8 PROC PRODH2 PROM1 PROX1 PROX2 PROZ PRR15 PRR16 PRR18 PRR20G PRR22 PRR29 PRR33 PRR35 PRRT1 PRRT1B PRRX1 PRSS22 PRSS35 PRSS51 PRSS54 PRSS8 PRTN3 PRUNE2 PSD2 PSG8 PSMB11 PSORS1C2 PSTPIP1 PTCH2 PTGDR PTGDR2 PTGER1 PTGES3L-AARSD1 PTGIS PTGS2 PTH2R PTPRN PTPRO PTX3 PVALB PVRIG PXT1 PYCARD QPCT QRFPR RAB11FIP4 RAB37 RAB39B RAB40A RAB44 RAET1E RAET1G RAET1L RAMP2 RAPSN RASGRP1 RASGRP2 RASIP1 RASL10B RASL11B RASSF10 RASSF6 RASSF9 RBFOX1 RBM34 RBPMS2 RCVRN REELD1 REG1B RENBP REP15 RET RETREG1 RFESD RFPL4A RFX6 RGPD1 RGPD2 RGPD3 RGS22 RGS7BP RHBG RHOJ RHOU RHOV RHOXF1 RIMKLA RIMS2 RIPOR2 RIPPLY1 RIT2 RNASE10 RNASE4 RNASE6 RNASE7 RND2 RNF112 RNF148 RNF151 RNF175 RNF180 RNF212 RNF222 RNF225 RNF43 ROBO4 RORA ROS1 RPEL1 RPGRIP1 RPL17-C18orf32 RPL39L RPRM RPS10-NUDT3 RPS6KL1 RSAD2 RSPH1 RSPH10B RSPH4A RSPO3 RTN1 RTP3 RUBCNL RUFY4 RUNDC3B RUNX1T1 RYR2 S100A14 S100A4 S100A5 S100A8 S100A9 SACK1E SACK1F SACK1G SAMD13 SAMD15 SAMD3 SARNP SASH3 SAXO1 SCARF1 SCG2 SCGB1A1 SCGB2B2 SCML4 SCN2A SCN2B SCN3B SCN5A SCN7A SCO2 SCRG1 SCT SDR42E2 SDR9C7 SEC14L4 SEC16B SECTM1 SELENOP SELPLG SEMA3E SEMA6B SERF1A SERPINA10 SERPINA2 SERPINB2 SERPING1 SERTM1 SERTM2 SFRP2 SFRP5 SFTPC SGCG SGSM1 SH3BGR SH3TC2 SHCBP1L SHD SHE SHISA6 SHISA7 SHROOM2 SIAH3 SIDT1 SIGLEC10 SIGLEC16 SIRPB2 SIRPG SIT1 SLA SLA2 SLAIN1 SLAMF1 SLAMF7 SLC10A6 SLC12A3 SLC12A5 SLC13A4 SLC14A1 SLC14A2 SLC15A2 SLC15A3 SLC17A1 SLC17A3 SLC18A1 SLC19A3 SLC1A6 SLC22A2 SLC23A1 SLC24A3 SLC25A52 SLC26A4 SLC26A7 SLC28A1 SLC28A3 SLC2A2 SLC30A8 SLC35G6 SLC36A2 SLC37A2 SLC38A4 SLC38A8 SLC39A2 SLC39A5 SLC44A5 SLC45A2 SLC47A1 SLC47A2 SLC4A5 SLC52A1 SLC52A3 SLC5A10 SLC5A11 SLC5A9 SLC60A1 SLC6A16 SLC6A17 SLC6A19 SLC6A2 SLC6A7 SLC7A2 SLC7A3 SLC7A4 SLC9A2 SLC9A4 SLC9B1 SLC9C1 SLCO2B1 SLFN12L SLIT1 SLIT3 SLN SLX1A SMC1B SMIM10L2A SMIM2 SMIM22 SMIM24 SMIM32 SMLR1 SMN1 SMOC1 SNAI1 SNAI2 SNCAIP SNURF SNX15 SNX31 SOBP SORCS3 SOSTDC1 SOWAHB SOX7 SPACA1 SPACA3 SPACA4 SPAG8 SPANXC SPATA12 SPATA18 SPATA21 SPATA31C2 SPATA31F3 SPATA45 SPATS1 SPDYA SPDYE13 SPDYE15 SPDYE2B SPESP1 SPI1 SPIB SPINK1 SPINK4 SPMAP2 SPRY4 SPSB3 SPX SRL SRRM3 SRRM5 SSC5D SSTR1 SSUH2 SSX2 ST14 ST6GALNAC3 ST6GALNAC5 ST8SIA2 STAC2 STAR STAT5A STEAP4 STK31 STK32A STK32B STOM STON1 STOX1 STPG4 STRA6 SUCNR1 SULF1 SULT1A2 SULT1C4 SUMO4 SUSD2 SV2B SV2C SVEP1 SYBU SYCP2L SYN1 SYN2 SYN3 SYNDIG1 SYNE3 SYT10 SYT14 SYT16 SYT5 TAC4 TACR2 TAF1L TAFA2 TAFA3 TAFA4 TAGAP TAL1 TARM1 TAS2R1 TAS2R19 TAS2R31 TAS2R46 TASL TBC1D26 TBC1D3K TBXA2R TCAF2 TCEAL6 TCEAL7 TCHH TCIM TCP10L TDO2 TDRD12 TDRD15 TDRD9 TEKT1 TEKT2 TENM2 TENT5B TENT5C TESC TESPA1 TEX11 TEX14 TEX46 TFAP2E TFCP2 TFCP2L1 TFEC TG TGFBR1 TGFBR3 TGFBR3L THEMIS THNSL2 THRSP THSD7B THSD8 TIFAB TIGD4 TINAG TIPE2 TKTL1 TLCD3B TLR1 TLR7 TM6SF1 TMC1 TMC2 TMC5 TMC6 TMC8 TMEM100 TMEM119 TMEM121B TMEM125 TMEM132B TMEM132C TMEM139 TMEM151A TMEM163 TMEM176A TMEM179 TMEM190 TMEM200C TMEM212 TMEM216 TMEM221 TMEM232 TMEM236 TMEM25 TMEM253 TMEM31 TMEM35A TMEM35B TMEM40 TMEM45A TMEM52B TMEM82 TMIE TMIGD3 TMOD1 TMPRSS3 TMPRSS5 TMSB15A TMSB15B TNC TNF TNFAIP2 TNFAIP6 TNFRSF10C TNFRSF14 TNFRSF18 TNFRSF1B TNFSF12-TNFSF13 TNIP3 TNNT3 TNR TNXB TOGARAM2 TOMM20L TOX3 TPRG1 TPSAB1 TPTEP2-CSNK1E TRAF3IP3 TRAF5 TRDN TREH TREM1 TREM2 TRH TRIB2 TRIM34 TRIM39-RPP21 TRIM50 TRIM54 TRIM58 TRIM67 TRIM71 TRIM74 TRMT9B TRPC7 TRPM1 TRPM2 TRPV3 TSACC TSHR TSHZ2 TSPAN11 TSPOAP1 TSSK3 TTC16 TTC23L TTC24 TTC6 TTC9B TTLL10 TTLL11 TTLL13 TTPA TTYH1 TUB TUBA8 TUBB1 TUBB4A TUBB8B TULP1 TULP2 TVP23C-CDRT4 TWIST1 TXK TYROBP UBASH3A UBE2L5 UBE2NL UGT1A5 UGT2A3 UGT2B4 UNC13A UNC13C UNC5C UNC5CL UNC5D UNC80 UNC93A UPK2 UPK3BL1 USHBP1 USP17L1 USP44 USP50 USP6 UTS2B VANGL2 VASH2 VAT1L VAV1 VHLL VIL1 VIPR2 VN1R1 VNN1 VSIG4 VSTM1 VSX1 VTN VWDE WBP2NL WDFY4 WDR49 WDR64 WDR83OS WDR86 WDR93 WEE2 WFDC13 WFDC2 WNK2 WNT16 WNT4 WNT6 WNT7A WNT9A WSCD2 XCL1 XDH XKR5 XPNPEP2 YPEL4 ZACN ZAN ZAR1L ZBED2 ZBTB8B ZC3H11B ZC3H12D ZCCHC12 ZCWPW2 ZDHHC11B ZEB1 ZFHX2 ZFP3 ZFP57 ZFP69 ZFP82 ZG16B ZGLP1 ZHX1-C8orf76 ZMAT1 ZMAT4 ZMYND12 ZNF114 ZNF135 ZNF221 ZNF229 ZNF385B ZNF404 ZNF454 ZNF491 ZNF521 ZNF556 ZNF559-ZNF177 ZNF564 ZNF582 ZNF660 ZNF662 ZNF671 ZNF676 ZNF711 ZNF717 ZNF732 ZNF750 ZNF785 ZNF804A ZNF843 ZNF853 ZNF880 ZYG11A
